Paper: PMC5896880
Source: Rummagene, which extracts columns of genes from supplementary tables. Genes are given as human symbols even where the study used another organism, and not in the table's order.

Column: elife-32467-supp8.xlsx-ribo_prots-Unnamed_1
Caption: higher geCAI scores than the less abundant mitochondrial ribosome protein mRNAs (Figure 5 and **Supplementary file 8**)  Identification of ribosome proteins from the cytoplasmic (PDB 4V8M) (Hashem et al., 2013) and mitochondrial ribosomes (Zíková et al., 2008) along with the geCAI scores for each mRNA.The cytosolic ribosome proteins encoded by > 1 gene were similar and the geCAI values is for the first gene in the list
Genes (69): RPL11 RPL14 RPS26 RPL27A RPL23A RPL31 RPL17 RPL3 RPS18 RPS25 RPL15 RPL12 RPL10A RPS4X RPS27 RPS23 RPL23 RPL7A RPSA RPL13 RPL35A RPL32 RPL8 RPL30 RPS29 RPL39 RPS6 RPL27 RPS12 RPS3 RPL34 RPL10 RPS13 RPL5 RPS9 RPL26 RPS19 RPS15A RPL19 RPS24 RPS15 RPL9 RPL36 RPS10 FAU RPL24 RPL36A RPS11 RPS16 RPL29 RPL38 RPL37A RPL28 RPL13A RPL21 RPS5 RPS20 RPS21 RPL4 RPS2 RPL35 RPS14 RPS8 RPL22 RPL37 RPS7 RPS3A RPS17 RPL6

Column: elife-32467-supp8.xlsx-ribo_prots-Unnamed_7
Genes (34): MRPL46 MRPS16 MRPL13 MRPL20 MRPL43 MRPL28 MRPL30 MRPL9 MRPL15 MRPL27 MRPL21 MRPS5 MRPL49 MRPS15 MRPL2 MRPL33 MRPS17 MRPL16 MRPS6 MRPS9 MRPL11 MRPL23 DAP3 MRPS34 MRPL3 MRPL38 MRPL22 MRPL47 MRPL52 MRPL24 MRPL17 MRPS11 MRPL14 MRPL4
